Paper: PMC4667946
Gene lists read by software from the paper's tables and supplementary files (Rummagene). Names were converted to human gene symbols, whatever the organism studied; row order is not kept.

Column: v1.xml-TABLE_I-Gene
Genes (7): AURKA HPRT1 CCNA2 PSMD6 NCAPH THBS1 MCM4
